Gene lists read by software from the paper's tables and supplementary files (Rummagene). Names were converted to human gene symbols, whatever the organism studied; row order is not kept.

Genes (20): GRIN2D, IFITM3, DNMT1, NFKBIZ, MXRA5, PDX1, MECOM, NAGK, NOS2, CCL28, MSI2, SLC45A3, OLFM4, RNF24, DUOX2, POLE3, MUC4, PLEKHB1, CD24, HIF1A
Column: PATH-248-316-s002.docx-3-Gene_symbol
Caption: TX, USA. All catalog‐numbers, full names and dilutions are listed in supplementary material, Table **S1**  Table S1. Primary antibodies used Table S2. Characteristics of patients in the RNA‐sequencing of microdissected UACL Table S3. Area and DV200 values in sample groups Table S4. Protein‐coding genes upregulated in both UACL (p < 0.1) and inflamed non‐UACL epithelium (p < 0.2) versus control epithelium and excluded from the enrichment analysis of the UACL gene signature Table S5. Genes involved in the six top significant GO processes  Click here for additional data file

Paper: PMC6618036
